Paper: PMC4938971
Gene lists read by software from the paper's tables and supplementary files (Rummagene). Names were converted to human gene symbols, whatever the organism studied; row order is not kept.

Column: 12886_2016_281_MOESM1_ESM.xlsx-371_genes-ABCA3
Genes (362): ABCA4 ABCB6 ABCC6 ACE ADAM9 ADAMTS18 ADGRA3 AGK AHI1 AIPL1 ALDH3A2 ALMS1 ALOX12B ALOXE3 ALX1 APOA1 APOE ARID1A ARL2BP ARL6 ARMS2 ATXN1 ATXN7 BAP1 BBS1 BBS10 BBS12 BBS2 BBS4 BBS5 BBS7 BBS9 BCL10 BCOR BEST1 BFSP1 BFSP2 BHLHE23 BMP4 BRCA2 C1QTNF5 C2 CA11 CA4 CABP4 CACNA1A CACNA1F CACNA2D4 CASK CASR CC2D2A CCDC28B CDH23 CDH3 CDHR1 CDKN2A CDKN2B CEP290 CERKL CFAP418 CFB CFH CFHR1 CFHR3 CHM CHMP4B CHRDL1 CHST6 CLN3 CLRN1 CNGA1 CNGA3 CNGB1 CNGB3 CNNM4 COL11A1 COL2A1 COL9A1 CRB1 CRX CRYAA CRYAB CRYBA1 CRYBB1 CRYBB2 CRYBB3 CRYGC CRYGD CST3 CTDP1 CTNS CX3CR1 CYP1B1 CYP4V2 DCDC1 DCN DHDDS DHX38 DMD DR1 EFEMP1 ELOVL4 ELP4 EMC1 ENPP1 EPHA2 ERCC6 EYA1 EYS FAM161A FANCA FBLN5 FGFR1 FGFR2 FGFR3 FLVCR1 FOXC1 FOXL2 FRMD7 FSCN1 FSCN2 FTL FYCO1 FZD4 GCNT2 GDF3 GDF6 GFER GGCX GJA1 GJA3 GJA8 GJB1 GJB2 GLA GLI2 GNAT1 GNAT2 GNPTG GPR143 GPR179 GRK1 GRM6 GSN GUCA1A GUCA1B GUCY2D HARS1 HCCS HGSNAT HMCN1 HMX1 HPS1 HPS3 HSF4 HSPA5 HTRA1 HYCC1 IDH3B IFT140 IFT172 IGFBP7 IMPDH1 IMPG1 IMPG2 INPP5E INVS IQCB1 JAG1 JAM3 KCNJ13 KCNV2 KIAA1549 KIF21A KIZ KLHL7 KRT12 KRT16 KRT17 KRT3 KRT6A KRT6B LCA5 LCAT LIM2 LOXHD1 LRAT LRP2 LRP5 LRP6 MAF MAK MAN2B1 MBTPS2 MCOLN1 MERTK MFRP MIP MITF MKKS MKS1 MMP1 MMP9 MTTP MVK MYO7A MYOC NDP NEK2 NEUROD1 NF2 NHS NINL NPHP1 NPHP3 NPHP4 NR2E3 NR4A3 NRL NUB1 NYX OAT OCA2 OCRL OFD1 OPA1 OPA3 OPN1LW OPN1MW OPN1SW OPTN OTX2 PANK2 PAX2 PAX6 PCARE PCDH15 PDE6A PDE6B PDE6C PDE6G PDE6H PDZD7 PEX1 PEX2 PEX7 PGK1 PHYH PIKFYVE PITPNM3 PITX2 PITX3 PJVK PLA2G5 PLA2G6 PLEKHA1 POMT1 PON1 POU3F4 PQBP1 PRCD PROM1 PRPF3 PRPF31 PRPF6 PRPF8 PRPH2 RAB27A RAB3GAP1 RAB3GAP2 RAB7A RAX RAX2 RB1 RBBP8 RBP3 RBP4 RD3 RDH12 RDH5 RECQL4 RGR RGS9 RGS9BP RHO RIMS1 RLBP1 ROM1 RP1 RP1L1 RP2 RP9 RPE65 RPGR RPGRIP1 RPGRIP1L RS1 SAG SALL4 SAT1 SDCCAG8 SEMA4A SHH SIL1 SIX3 SIX6 SLC16A2 SLC19A2 SLC24A1 SLC33A1 SLC45A1 SLC4A11 SLC7A14 SMOC1 SNRNP200 SOD2 SOX2 SPATA7 STRA6 TACSTD2 TAT TCF4 TDRD7 TEAD1 TFAP2A TGM1 TIMM8A TIMP3 TLR4 TMEM126A TMEM216 TMEM237 TMEM67 TOPORS TP63 TREX1 TRIM32 TRPM1 TSPAN12 TTC8 TUBB3 TUBGCP6 TULP1 TYR TYRP1 UBIAD1 UNC119 USH1C USH1G USH2A VCAN VEGFA VLDLR VPS13B VSX1 VSX2 WDPCP WDR19 WFS1 WHRN ZNF408 ZNF513
